Paper: PMC7212295 (part 11 of 11)
Source: Rummagene, which extracts columns of genes from supplementary tables. Genes are given as human symbols even where the study used another organism, and not in the table's order.

Column: 9426204.f12.xlsx-C_Molecular_Function-Unnamed_92
Caption: Supplementary Table 3: sequences of primers used for RT-qPCR  Click here for additional data file
Genes (7): FASTKD2, CALM1, MIB1, CDC5L, ROCK2, FUBP1, PRPS2

Column: 9426204.f12.xlsx-C_Molecular_Function-Unnamed_93
Caption: Supplementary Table 3: sequences of primers used for RT-qPCR  Click here for additional data file
Genes (7): KLHL9, MAFF, MRPS14, GRHL1, GTF2A2, FBN1, PPM1D

Column: 9426204.f12.xlsx-C_Molecular_Function-Unnamed_94
Caption: Supplementary Table 3: sequences of primers used for RT-qPCR  Click here for additional data file
Genes (6): GDI2, RPE, CUL4A, KLF8, EGFR, BCL2

Column: 9426204.f12.xlsx-C_Molecular_Function-Unnamed_95
Caption: Supplementary Table 3: sequences of primers used for RT-qPCR  Click here for additional data file
Genes (6): TYRP1, KBTBD3, TAF4B, CAMKK2, KLF7, NKAP

Column: 9426204.f12.xlsx-C_Molecular_Function-Unnamed_96
Caption: Supplementary Table 3: sequences of primers used for RT-qPCR  Click here for additional data file
Genes (6): BRCA1, NABP1, KLF5, GID4, ACVR1C, MFF

Column: 9426204.f12.xlsx-C_Molecular_Function-Unnamed_97
Caption: Supplementary Table 3: sequences of primers used for RT-qPCR  Click here for additional data file
Genes (6): LARP1B, KLHL5, RCHY1, ZNF536, ERBB3, NFIA

Column: 9426204.f12.xlsx-C_Molecular_Function-Unnamed_98
Caption: Supplementary Table 3: sequences of primers used for RT-qPCR  Click here for additional data file
Genes (6): KLHL8, NFIB, MECP2, PHKG2, LHX4, CLCN3

Column: 9426204.f12.xlsx-C_Molecular_Function-Unnamed_99
Caption: Supplementary Table 3: sequences of primers used for RT-qPCR  Click here for additional data file
Genes (6): ZNF217, SYNCRIP, LRP6, TTC3, ZNF532, MAPK1

Column: 9426204.f12.xlsx-C_Molecular_Function-Unnamed_100
Caption: Supplementary Table 3: sequences of primers used for RT-qPCR  Click here for additional data file
Genes (6): RLIM, NFS1, MRPL42, CAMK2G, KDM5A, SSBP2

Column: 9426204.f12.xlsx-C_Molecular_Function-Unnamed_101
Caption: Supplementary Table 3: sequences of primers used for RT-qPCR  Click here for additional data file
Genes (5): MAP3K2, CREBZF, ERBB3, TRIM37, NKRF

Column: 9426204.f12.xlsx-C_Molecular_Function-Unnamed_102
Caption: Supplementary Table 3: sequences of primers used for RT-qPCR  Click here for additional data file
Genes (5): KIF1C, OXCT1, TOP2A, TRIP12, MAP3K1

Column: 9426204.f12.xlsx-C_Molecular_Function-Unnamed_103
Caption: Supplementary Table 3: sequences of primers used for RT-qPCR  Click here for additional data file
Genes (5): TDG, ASB4, RYK, KDM5B, ANXA7

Column: 9426204.f12.xlsx-C_Molecular_Function-Unnamed_104
Caption: Supplementary Table 3: sequences of primers used for RT-qPCR  Click here for additional data file
Genes (5): RNF11, LIMK2, AGR2, KBTBD7, ZCCHC24

Column: 9426204.f12.xlsx-C_Molecular_Function-Unnamed_105
Caption: Supplementary Table 3: sequences of primers used for RT-qPCR  Click here for additional data file
Genes (5): CDC42BPB, DROSHA, WDR36, RNF141, THRB

Column: 9426204.f12.xlsx-C_Molecular_Function-Unnamed_106
Caption: Supplementary Table 3: sequences of primers used for RT-qPCR  Click here for additional data file
Genes (5): TRIM32, MRPS23, CDC42BPA, CAMK2G, ONECUT2

Column: 9426204.f13.xlsx-Sheet1-Unnamed_0; 9426204.f13.xlsx-Sheet2-Unnamed_2; 9426204.f13.xlsx-Sheet2-Unnamed_6
Caption: Supplementary Table 4: differentially expressed small RNAs  Click here for additional data file
Genes (83): IL12RB2, TNF, IL12RB1, CCL23, IL2RB, TNFSF11, CCR1, CXCR2, TNFSF10, IL1R2, IL3, IL10RB, AIMP1, CD40LG, PF4, CCL13, CCR8, IL2RA, CCR4, CXCL12, IL9R, IL13, CCL5, CSF1, IL1B, CX3CL1, IFNG, CD70, CXCL9, VEGFA, IFNA2, CCL11, CXCL13, IL6, IL20, CCL2, IL21, OSM, IL9, CXCL6, CSF2, IL2RG, IL4, CXCL8, TNFRSF11B, IL5, TNFSF14, MIF, IL17A, IL15RA, IL6R, CCL26, IL2, CCR6, LTA, IL11RA, IL15, XCL1, TNFSF4, IL1A, CCL1, CXCL11, BMP2, CCL17, CXCR4, IL1RN, NAMPT, IL5RA, CX3CR1, CCL20, CCR3, IL7, IL1R1, IL12B, CCL7, CXCR1, SPP1, IL17F, IL16, IL13RA2, IL10RA, TNFSF13B, FASLG
